Source: Rummagene, which extracts columns of genes from supplementary tables. Genes are given as human symbols even where the study used another organism, and not in the table's order.

Genes (736): A1BG, A2M, ABCE1, ABI3BP, ACAT1, ACTA1, ACTA2, ACTBL2, ACTC1, ACTG2, ACTN1, ACTN2, ACTN3, ACTN4, ACTR1A, ACTR1B, ACTR2, ADH1A, ADH1B, ADH1C, ADPGK, AEBP1, AFM, AGT, AHCY, AHNAK, AK1, ALAD, ALDH1A1, ALDH1A2, ALDH1A3, ALDH1B1, ALDH2, ALDH9A1, ALDOA, ALDOB, ALDOC, AMBP, ANG, ANGPTL1, ANGPTL2, ANGPTL7, ANK1, ANKRD20A1, ANP32A, ANP32B, ANPEP, ANXA1, ANXA11, ANXA2, ANXA3, ANXA4, ANXA5, ANXA6, ANXA7, AOC3, APBB3, APCS, APEH, APEX1, APOA1, APOA2, APOA4, APOB, APOC1, APOC2, APOC3, APOD, APOE, APOH, APOL1, APOM, ARF1, ARF3, ARF4, ARF5, ARG1, ARHGAP1, ARHGDIB, ARPC1B, ARPC2, ARPC3, ARPC5, ASPN, ATP5F1A, ATP5F1B, ATP6V1A, AZGP1, AZU1, B2M, BANF1, BGN, BLVRA, BLVRB, BPGM, BPI, C1QA, C1QB, C1QBP, C1QC, C1R, C1RL, C1S, C3, C4BPA, C5, C6, C7, C8A, C8B, C8G, C9, CA1, CA2, CACNA2D3, CALR, CAMP, CAND1, CANX, CAP1, CAPG, CAPN1, CAPN2, CAPNS1, CAPZA1, CAPZB, CASQ1, CAST, CAT, CCDC17, CCS, CCT2, CCT4, CCT5, CCT6A, CCT7, CCT8, CD14, CD44, CD59, CD5L, CD81, CD9, CDC42, CDH13, CFB, CFD, CFH, CFHR1, CFHR2, CFHR3, CFHR4, CFHR5, CFI, CFL1, CFL2, CFP, CHCHD2, CHD8, CILP, CILP2, CKAP4, CKB, CKMT2, CLEC3B, CLIC1, CLIC4, CLTC, CLTCL1, CLU, CNN2, COL12A1, COL14A1, COL15A1, COL1A1, COL1A2, COL2A1, COL3A1, COL4A1, COL6A1, COL6A2, COL6A3, COL7A1, COMP, CORO1A, COX6B1, CP, CPB2, CPN2, CRMP1, CRTAC1, CRYAB, CSMD2, CST7, CTCFL, CTSB, CTSG, CUTA, CYBB, CYC1, DBNL, DCN, DCUN1D1, DDI2, DDT, DDTL, DDX17, DDX5, DEFA3, DES, DNAH9, DPT, DPYSL2, DPYSL3, DSTN, ECHS1, ECM1, EEF1A1, EEF1A2, EEF1G, EEF2, EFEMP1, EHD2, EIF1, EIF2S3, EIF4A1, EIF5A, EIF5A2, EIF5AL1, EIF6, ELANE, ENDOD1, ENO1, ENO2, ENO3, EPB41, EPB41L3, EPB42, EPX, ERCC1, ERP44, ESD, EZR, F11, F12, F13A1, F13B, F2, F9, FABP4, FABP5, FBLN1, FBLN2, FBN1, FBN2, FERMT3, FGA, FGB, FGG, FHL1, FKBP1A, FLNA, FLNB, FLNC, FLOT1, FMOD, FN1, FNDC1, FSCN1, FTH1, FTL, G6PD, GAPDH, GAPDHS, GCA, GCGR, GCLC, GDI1, GDI2, GFUS, GLOD4, GLUD1, GLUL, GMPR, GNA12, GNA13, GNAI2, GNB1, GNB2, GNB4, GOT2, GP9, GPI, GPX1, GPX3, GRHPR, GSN, GSTO1, GSTP1, GSTT1, GUK1, GYG1, GYPA, GYPC, H1-1, H1-2, H1-3, H1-4, H1-5, H1-6, H2AC1, H2AC12, H2AC20, H2AC21, H2AC25, H2AC6, H2AC7, H2AJ, H2AX, H2AZ1, H2AZ2, H2BC1, H2BC11, H2BC12, H2BC13, H2BC14, H2BC15, H2BC17, H2BC18, H2BC21, H2BC26, H2BC3, H2BC5, H2BC9, HABP2, HAGH, HAPLN1, HAPLN3, HBB, HBD, HBG1, HBG2, HBM, HBQ1, HBZ, HDGF, HINT1, HK3, HLA-A, HLA-B, HLA-C, HMGB1, HMGB2, HNRNPA2B1, HNRNPC, HNRNPD, HNRNPH1, HNRNPK, HNRNPL, HNRNPM, HNRNPR, HNRNPU, HP, HPR, HPRT1, HPX, HRG, HSP90AA1, HSP90AB1, HSP90B1, HSPA1L, HSPA2, HSPA5, HSPA6, HSPA8, HSPA9, HSPB1, HSPD1, HSPG2, HTRA1, HTT, IDH2, IFI30, IGFBP3, IGL, IGLL5, IL17D, ILK, INA, IQGAP1, ITGA2B, ITGA5, ITGAM, ITGB1, ITGB2, ITGB3, ITIH1, ITIH2, ITIH3, ITIH4, IWS1, KANK2, KIF5A, KIF5B, KIF5C, KLKB1, KNG1, KRT1, LAMB2, LAMC1, LAP3, LCN2, LCP1, LDHA, LDHAL6A, LDHB, LDHC, LGALS1, LGALS3, LMAN1, LMNA, LOX, LPA, LRG1, LTA4H, LTBP1, LTBP2, LTF, LUM, LYZ, MANF, MAP1LC3C, MAPRE1, MATN2, MCTP2, MDH1, MDH2, MFAP2, MFAP4, MIF, MMP10, MMP2, MMP3, MMP9, MNDA, MPO, MPP1, MSN, MTCL3, MXRA5, MYH1, MYH10, MYH11, MYH13, MYH14, MYH2, MYH3, MYH4, MYH6, MYH7, MYH7B, MYH8, MYH9, MYL1, MYL11, MYL12A, MYL2, MYL3, MYL4, MYL6, MYL6B, MYL9, MYO1C, MYO1F, MYO1G, MYO7A, MYOC, NAP1L1, NAPA, NBEAL2, NCF2, NEDD8, NEFH, NEFL, NEFM, NGEF, NID2, NLRX1, NME1, NPM1, NT5E, NUCLEOLIN, OGN, ORM1, ORM2, OSTF1, P4HB, PADI2, PADI4, PAICS, PAK1, PAK2, PAK3, PARK7, PCBP4, PCMT1, PCOLCE, PCYOX1, PDCD6IP, PDIA3, PDLIM1, PEBP1, PEPD, PF4, PF4V1, PFAS, PFN1, PGAM2, PGAM4, PGD, PGK1, PGK2, PGLS, PGLYRP1, PGLYRP2, PGM2, PITHD1, PKLR, PKM, PLEC, PLEK, PLG, PLIN4, PLS1, PLS3, PNP, PON1, POSTN, PPBP, PPIA, PPP1CB, PPP2R1A, PPP2R1B, PRDX1, PRDX2, PRDX3, PRDX4, PRDX6, PRELP, PROS1, PRPH, PRPS1, PRPS2, PRTN3, PSAP, PSMA3, PSMA5, PSMB1, PSMB4, PSMC2, PSMD1, PSMD14, PSMD7, PSMD9, PSME2, PTGES3, PYGB, PYGL, PYGM, PZP, RAB10, RAB18, RAB35, RAB7A, RABL6, RAC1, RAC2, RAC3, RAN, RAP1A, RAP1B, RBP4, RDX, RETN, RHAG, RHOA, RHOB, RHOC, RIMKLB, RNASE3, RNH1, RPL12, RPL18, RPL27A, RPL30, RPL5, RPL7, RPLP0, RPLP1, RPLP2, RPN1, RPS10, RPS12, RPS18, RPS19, RPS2, RPS3, RPS3A, RPS4X, RPS5, RPSA, RSU1, RTN4, S100A11, S100A12, S100A4, S100A6, S100A8, S100A9, SAA4, SAR1A, SEC61A1, SELENBP1, SERBP1, SERPINA1, SERPINA3, SERPINA4, SERPINA6, SERPINB1, SERPINC1, SERPIND1, SERPINF1, SERPINF2, SERPING1, SERPINH1, SET, SFN, SH3BGRL3, SIRT3, SLC25A4, SLC25A5, SLC25A6, SLC2A1, SLC2A14, SLC2A3, SLC4A1, SLC4A3, SNCA, SOD1, SOD3, SPAG5, SPARC, SPON1, SPTA1, SPTB, SPTBN1, SRPX2, SSB, SSC5D, ST13, STIP1, STOM, STOML3, SYNCRIP, SYNE1, TAGLN, TAGLN2, TALDO1, TCP1, TF, TGFBI, TGM2, THBS1, THBS2, THBS3, THBS4, THY1, TIMP1, TKT, TLN1, TMPO, TMSB4X, TMT1A, TNC, TNMD, TNNC1, TNRC6A, TPD52L2, TPI1, TPM1, TPM2, TPM3, TPM4, TPP2, TPT1, TRAP1, TTN, TTR, TUBA1A, TUBA3E, TUBA4A, TUBB, TUBB2A, TUBB2B, TUBB3, TUBB4A, TUBB4B, TUBB6, TUBB8, TWF2, TXN, UBA1, UBE2L3, UGDH, ULK3, UQCRC1, UQCRH, UROD, USP14, VASP, VAT1, VCAN, VCL, VCP, VIM, VTN, VWF, WDR1, XPO1, XRCC5, YWHAB, YWHAE, YWHAG, YWHAH, YWHAQ, YWHAZ
Column: 18_2023_4776_MOESM1_ESM.xlsx-Sheet1-Gene_Symbol
Caption: Supplementary file1 (XLSX 1261 KB)

Genes (735): A1BG, A2M, ABCE1, ABI3BP, ACAT1, ACTA1, ACTA2, ACTBL2, ACTC1, ACTG2, ACTN1, ACTN2, ACTN3, ACTN4, ACTR1A, ACTR1B, ACTR2, ADH1A, ADH1B, ADH1C, ADPGK, AEBP1, AFM, AGT, AHCY, AHNAK, AK1, ALAD, ALDH1A1, ALDH1A2, ALDH1A3, ALDH1B1, ALDH2, ALDH9A1, ALDOA, ALDOB, ALDOC, AMBP, ANG, ANGPTL1, ANGPTL2, ANGPTL7, ANK1, ANKRD20A1, ANP32A, ANP32B, ANPEP, ANXA1, ANXA11, ANXA2, ANXA3, ANXA4, ANXA5, ANXA6, ANXA7, AOC3, APBB3, APCS, APEH, APEX1, APOA1, APOA2, APOA4, APOB, APOC1, APOC2, APOC3, APOD, APOE, APOH, APOL1, APOM, ARF1, ARF3, ARF4, ARF5, ARG1, ARHGAP1, ARHGDIB, ARPC1B, ARPC2, ARPC3, ARPC5, ASPN, ATP5F1A, ATP5F1B, ATP6V1A, AZGP1, AZU1, B2M, BANF1, BGN, BLVRA, BLVRB, BPGM, BPI, C1QA, C1QB, C1QBP, C1QC, C1R, C1RL, C1S, C3, C4BPA, C5, C6, C7, C8A, C8B, C8G, C9, CA1, CA2, CACNA2D3, CALR, CAMP, CAND1, CANX, CAP1, CAPG, CAPN1, CAPN2, CAPNS1, CAPZA1, CAPZB, CASQ1, CAST, CAT, CCDC17, CCS, CCT2, CCT4, CCT5, CCT6A, CCT7, CCT8, CD14, CD44, CD59, CD5L, CD81, CD9, CDC42, CDH13, CFB, CFD, CFH, CFHR1, CFHR2, CFHR3, CFHR4, CFHR5, CFI, CFL1, CFL2, CFP, CHCHD2, CHD8, CILP, CILP2, CKAP4, CKB, CKMT2, CLEC3B, CLIC1, CLIC4, CLTC, CLTCL1, CLU, CNN2, COL12A1, COL14A1, COL15A1, COL1A1, COL1A2, COL2A1, COL3A1, COL4A1, COL6A1, COL6A2, COL6A3, COL7A1, COMP, CORO1A, COX6B1, CP, CPB2, CPN2, CRMP1, CRTAC1, CRYAB, CSMD2, CST7, CTCFL, CTSB, CTSG, CUTA, CYBB, CYC1, DBNL, DCN, DCUN1D1, DDI2, DDT, DDTL, DDX17, DDX5, DEFA3, DES, DNAH9, DPT, DPYSL2, DPYSL3, DSTN, ECHS1, ECM1, EEF1A1, EEF1A2, EEF1G, EEF2, EFEMP1, EHD2, EIF1, EIF2S3, EIF4A1, EIF5A, EIF5A2, EIF5AL1, EIF6, ELANE, ENDOD1, ENO1, ENO2, ENO3, EPB41, EPB41L3, EPB42, EPX, ERCC1, ERP44, ESD, EZR, F11, F12, F13A1, F13B, F2, F9, FABP4, FABP5, FBLN1, FBLN2, FBN1, FBN2, FERMT3, FGA, FGB, FGG, FHL1, FKBP1A, FLNA, FLNB, FLNC, FLOT1, FMOD, FNDC1, FSCN1, FTH1, FTL, G6PD, GAPDH, GAPDHS, GCA, GCGR, GCLC, GDI1, GDI2, GFUS, GLOD4, GLUD1, GLUL, GMPR, GNA12, GNA13, GNAI2, GNB1, GNB2, GNB4, GOT2, GP9, GPI, GPX1, GPX3, GRHPR, GSN, GSTO1, GSTP1, GSTT1, GUK1, GYG1, GYPA, GYPC, H1-1, H1-2, H1-3, H1-4, H1-5, H1-6, H2AC1, H2AC12, H2AC20, H2AC21, H2AC25, H2AC6, H2AC7, H2AJ, H2AX, H2AZ1, H2AZ2, H2BC1, H2BC11, H2BC12, H2BC13, H2BC14, H2BC15, H2BC17, H2BC18, H2BC21, H2BC26, H2BC3, H2BC5, H2BC9, HABP2, HAGH, HAPLN1, HAPLN3, HBB, HBD, HBG1, HBG2, HBM, HBQ1, HBZ, HDGF, HINT1, HK3, HLA-A, HLA-B, HLA-C, HMGB1, HMGB2, HNRNPA2B1, HNRNPC, HNRNPD, HNRNPH1, HNRNPK, HNRNPL, HNRNPM, HNRNPR, HNRNPU, HP, HPR, HPRT1, HPX, HRG, HSP90AA1, HSP90AB1, HSP90B1, HSPA1L, HSPA2, HSPA5, HSPA6, HSPA8, HSPA9, HSPB1, HSPD1, HSPG2, HTRA1, HTT, IDH2, IFI30, IGFBP3, IGL, IGLL5, IL17D, ILK, INA, IQGAP1, ITGA2B, ITGA5, ITGAM, ITGB1, ITGB2, ITGB3, ITIH1, ITIH2, ITIH3, ITIH4, IWS1, KANK2, KIF5A, KIF5B, KIF5C, KLKB1, KNG1, KRT1, LAMB2, LAMC1, LAP3, LCN2, LCP1, LDHA, LDHAL6A, LDHB, LDHC, LGALS1, LGALS3, LMAN1, LMNA, LOX, LPA, LRG1, LTA4H, LTBP1, LTBP2, LTF, LUM, LYZ, MANF, MAP1LC3C, MAPRE1, MATN2, MCTP2, MDH1, MDH2, MFAP2, MFAP4, MIF, MMP10, MMP2, MMP3, MMP9, MNDA, MPO, MPP1, MSN, MTCL3, MXRA5, MYH1, MYH10, MYH11, MYH13, MYH14, MYH2, MYH3, MYH4, MYH6, MYH7, MYH7B, MYH8, MYH9, MYL1, MYL11, MYL12A, MYL2, MYL3, MYL4, MYL6, MYL6B, MYL9, MYO1C, MYO1F, MYO1G, MYO7A, MYOC, NAP1L1, NAPA, NBEAL2, NCF2, NEDD8, NEFH, NEFL, NEFM, NGEF, NID2, NLRX1, NME1, NPM1, NT5E, NUCLEOLIN, OGN, ORM1, ORM2, OSTF1, P4HB, PADI2, PADI4, PAICS, PAK1, PAK2, PAK3, PARK7, PCBP4, PCMT1, PCOLCE, PCYOX1, PDCD6IP, PDIA3, PDLIM1, PEBP1, PEPD, PF4, PF4V1, PFAS, PFN1, PGAM2, PGAM4, PGD, PGK1, PGK2, PGLS, PGLYRP1, PGLYRP2, PGM2, PITHD1, PKLR, PKM, PLEC, PLEK, PLG, PLIN4, PLS1, PLS3, PNP, PON1, POSTN, PPBP, PPIA, PPP1CB, PPP2R1A, PPP2R1B, PRDX1, PRDX2, PRDX3, PRDX4, PRDX6, PRELP, PROS1, PRPH, PRPS1, PRPS2, PRTN3, PSAP, PSMA3, PSMA5, PSMB1, PSMB4, PSMC2, PSMD1, PSMD14, PSMD7, PSMD9, PSME2, PTGES3, PYGB, PYGL, PYGM, PZP, RAB10, RAB18, RAB35, RAB7A, RABL6, RAC1, RAC2, RAC3, RAN, RAP1A, RAP1B, RBP4, RDX, RETN, RHAG, RHOA, RHOB, RHOC, RIMKLB, RNASE3, RNH1, RPL12, RPL18, RPL27A, RPL30, RPL5, RPL7, RPLP0, RPLP1, RPLP2, RPN1, RPS10, RPS12, RPS18, RPS19, RPS2, RPS3, RPS3A, RPS4X, RPS5, RPSA, RSU1, RTN4, S100A11, S100A12, S100A4, S100A6, S100A8, S100A9, SAA4, SAR1A, SEC61A1, SELENBP1, SERBP1, SERPINA1, SERPINA3, SERPINA4, SERPINA6, SERPINB1, SERPINC1, SERPIND1, SERPINF1, SERPINF2, SERPING1, SERPINH1, SET, SFN, SH3BGRL3, SIRT3, SLC25A4, SLC25A5, SLC25A6, SLC2A1, SLC2A14, SLC2A3, SLC4A1, SLC4A3, SNCA, SOD1, SOD3, SPAG5, SPARC, SPON1, SPTA1, SPTB, SPTBN1, SRPX2, SSB, SSC5D, ST13, STIP1, STOM, STOML3, SYNCRIP, SYNE1, TAGLN, TAGLN2, TALDO1, TCP1, TF, TGFBI, TGM2, THBS1, THBS2, THBS3, THBS4, THY1, TIMP1, TKT, TLN1, TMPO, TMSB4X, TMT1A, TNC, TNMD, TNNC1, TNRC6A, TPD52L2, TPI1, TPM1, TPM2, TPM3, TPM4, TPP2, TPT1, TRAP1, TTN, TTR, TUBA1A, TUBA3E, TUBA4A, TUBB, TUBB2A, TUBB2B, TUBB3, TUBB4A, TUBB4B, TUBB6, TUBB8, TWF2, TXN, UBA1, UBE2L3, UGDH, ULK3, UQCRC1, UQCRH, UROD, USP14, VASP, VAT1, VCAN, VCL, VCP, VIM, VTN, VWF, WDR1, XPO1, XRCC5, YWHAB, YWHAE, YWHAG, YWHAH, YWHAQ, YWHAZ
Column: 18_2023_4776_MOESM1_ESM.xlsx-Sheet1-Gene_Symbol_1
Caption: Supplementary file1 (XLSX 1261 KB)

Paper: PMC10121543
